Paper: PMC10170458 (part 3 of 3)
Source: Rummagene, which extracts columns of genes from supplementary tables. Genes are given as human symbols even where the study used another organism, and not in the table's order.

Column: 41586_2023_6003_MOESM16_ESM.xlsx-down-Gene_name
Genes (1774): TMOD3, COL6A1, EHD2, MAP2K3, LRPPRC, NUP153, DHRS4, PDCD6IP, FSCN1, ACAA1, CARHSP1, POFUT1, RSU1, MDH2, CTSL, CAVIN2, RPS4X, BAX, AOX1, RTCB, ACSM5, CD44, PRELP, PSMC1, SEC16A, P4HA1, EIF4G1, CCT4, ALDH1B1, CFL1, KPNA1, CFB, PLG, PYM1, BPHL, PLPBP, DENR, CDKN1B, ENO2, NEDD4, PDLIM2, GPAM, NONO, LPIN2, PALMD, ESAM, KRT18, ADH6, SAP18, CPSF3, AKR1A1, GGH, ACTL6A, FN1, DNPH1, ZHX3, TAT, APBB1IP, ARSL, STT3A, SMC3, NUDT5, ALDOB, CTH, SEPHS1, NAXE, TTC36, GRIPAP1, MYL6, USO1, RPS11, PTGR2, SULT1E1, SEC13, AAMDC, ACSL1, AGXT, PSMA4, COPG1, UGT1A9, PLIN4, CPNE3, RPL30, CAPN1, C1QBP, CYB5B, GYS2, NAPRT, NSF, RPL10A, AADAC, MDH1, DHCR7, SLCO1B1, MRPL17, NIT1, PGAM1, RBBP9, TPMT, PIP4K2C, INPP1, LMNB2, DHX9, CTSB, GSR, EIF6, OCIAD2, RCN1, MRPS35, HSDL2, TIMM9, CRIP2, RNPS1, SLC38A4, HADHB, VPS29, FLAD1, PLS1, MCFD2, SLC30A1, ABLIM3, CMC2, YWHAH, ASS1, GNMT, IFT27, EIF1, SDC1, FGG, ASMTL, SNX4, GAS2, CAST, GCLM, EIF5, BBOX1, SBDS, GSN, FAM120A, PDZK1, ENO1, SCRN2, CNP, SELENBP1, SLC39A11, TMEM205, SERPING1, PNPO, SEC22B, TXNRD1, ATP1A1, EGFR, ACOT4, CREG1, COPB2, MYO1B, APOH, FKBP3, DRG1, LMAN1, NHERF1, RPL8, TKFC, SORBS2, HARS1, NMT1, TUBA1C, PRKAR1A, COPE, ILK, ALDH2, UGT2B15, MANF, PARK7, CALU, DERA, CDC42EP4, PPL, SULT1B1, FIP1L1, H6PD, DDX39B, RPS19, KYNU, KNG1, RPS6KA1, AHSG, CUTA, RTRAF, PPP6R2, CYP8B1, ETFDH, ARCN1, STAB1, LAMTOR5, CDC5L, CPSF7, TF, ARHGAP1, TMED2, CA2, ARMC10, LGALS4, PPP5C, UBR4, RPL19, CLPB, SNAP29, LGALS1, GFUS, ST6GAL1, SCCPDH, UGT1A7, ECH1, GANAB, ACAA2, RBP1, VAV2, HPX, STEAP3, PTGES3, OS9, CLYBL, PRKAR2A, ADH1A, EIF3H, NOP58, RAN, ABCB11, SPTAN1, AKR1D1, XDH, REEP4, CDA, STAT1, ACYP2, RPA3, RRBP1, CLTC, SULT1A2, TPI1, SLC25A20, CYP3A4, FBP2, TMPO, ITPR2, KTN1, PTBP1, MON2, SRP19, FUCA1, HNRNPA1, YWHAE, LSR, ACBD5, WARS1, CYP51A1, YBX1, NDUFA9, OSTC, EIF2B4, TMT1A, AMDHD1, PAFAH1B2, HNRNPH1, NUDC, PHPT1, TMCO1, CYP2J2, CASP7, PXN, EIF4B, AK3, LONP2, MTMR12, IDH1, EIF4H, CMPK1, PARS2, DSTN, PNP, VPS35, ADIRF, STARD10, ACSM2A, SH2D4A, HMGCL, NDUFA8, SF3B1, EMD, AP2S1, ERP29, PTPA, INHBE, MRPL37, SCLY, GBF1, G3BP1, ZFYVE19, FMO5, MYH14, CLPX, RUVBL2, MTCH2, HADH, DES, SMIM1, TCP1, RWDD4, TMEM63A, FH, HAGH, PSMB1, LRPAP1, JAGN1, ATP5PD, HBB, PA2G4, GPS1, A1CF, MYCBP, GFM1, LASP1, SPRYD4, C8orf82, PSMB5, CPVL, PGRMC2, APRT, CPS1, ETFA, AASS, PELO, RBM47, COBL, SSB, COXFA4, CHCHD6, PPOX, CLTB, HBD, PHB1, PSMD2, SLIRP, COQ6, MMUT, POLR2D, FGD4, ACTN4, ACTR1B, EEF2, YIF1A, NASP, PDXP, MYL9, AIMP1, ARPC1A, YARS1, LRRC59, LYPLA1, NAP1L4, CBS, KRT8, ACY3, CPT2, SLC25A13, SRRM2, NADK2, PGRMC1, PKP2, FUOM, ERP44, SYNPO, HPGD, CNBP, JUP, STT3B, EEF1G, EIF2S2, EIF3B, XYLB, EVA1A, TES, PDHA1, BZW1, CMBL, ERH, GDA, FYCO1, HINT2, FGA, TXN2, CD14, SEC61A1, PGD, STBD1, SOD1, DPYSL3, PCMT1, TMT1B, GNPDA1, ACSS3, SUCLA2, PDHX, MAT1A, HNRNPH2, ASL, NELFB, BGN, AKR1C3, UFD1, GPD1, ORM1, SYNCRIP, PURA, SNRPF, ECHS1, COMMD3, GPX1, DPP3, F2, EIF3K, GCN1, LZTFL1, CLTA, PDIA4, ADH4, MRPL41, APOB, CTNND1, CCDC22, SMARCC2, RBP5, BCLAF1, LMNB1, LMAN2, TBC1D5, EIF2A, GART, ACADM, CTNNB1, PLIN3, PSMD6, LGALS3BP, NDUFS5, UGP2, UBE2L3, SRPRA, SCP2, ALDH5A1, F11R, CCDC47, AP1B1, SERPINA11, FGB, GCSH, ACSS2, BAAT, LETM1, THNSL1, FAHD1, CYP2D6, SEC23A, CTSD, UBA1, SF3B2, SRPRB, PHKG2, TTC38, FKBP5, GYG2, CANX, NUMB, GLUL, CPT1A, DAO, PRDX4, NDUFA7, ATL2, TTLL12, CDH2, ETNPPL, ERO1A, BCKDHB, CAPN2, EPN1, CYB5R3, PRUNE1, HEBP1, SURF1, UROD, EHBP1, PSMA2, OTUB1, MAN2C1, QNG1, GFPT1, HSPB1, NAXD, IAH1, TBC1D15, ANPEP, ITIH2, MTFP1, CD163, TAGLN2, STX7, HADHA, PRDX1, SLC2A2, ATPAF2, SETD7, FGL1, ITIH1, PICALM, SUB1, TIMM10, PIR, GMPPA, STIP1, DHCR24, COPA, APEH, TCEA3, RARS1, PACSIN2, PRPF31, ERC1, SUCLG2, SLC27A5, PYGB, RBM14, LRSAM1, HSD17B13, PABPC1, RPS13, AGT, PTPN6, CAVIN1, MTDH, LIMA1, UTRN, RPS12, TMED9, CYP4F11, AIFM1, TIMM13, PSMD13, PSMB7, GCKR, HNRNPA0, FLNA, FHIP2A, PITRM1, RGN, GALE, MLEC, RCN2, UQCRC2, GTF2I, ATP2A2, DBNL, BASP1, SLCO1B3, MLYCD, ERAP1, AFDN, NUDT6, ZYX, RPL11, TFAM, RDX, ARF4, ACSM2B, UGT1A1, SARNP, PRKAB2, MSMO1, HSD17B11, FABP1, ACOX2, SLC30A10, GPT, PRKAA1, CSRP1, TOM1L1, LDHA, SON, SOD2, NDUFS8, FARSB, F12, PDXDC1, ITGA1, IQGAP1, PFKL, OPLAH, DNAJB1, SLC22A1, SNX6, AKR1C2, ARHGEF12, CCT2, ACP1, ITGB1, NDUFC1, SHMT2, HACL1, TM9SF3, SNCG, TEX264, NDUFA5, AKR7A3, KMO, HP, CYC1, PSMD5, PDXK, MECP2, GSTA1, MGMT, GCAT, STXBP3, SCFD1, VTN, DNAJC1, NDUFA2, HNRNPC, PCK1, PSIP1, RPL24, FN3K, UCHL3, MAOB, DTX3L, PSMB2, ATP5F1B, PSME2, C8A, GMPR2, PPP1R7, IDI1, ERGIC1, KRT1, HIBADH, ALDH9A1, CAPNS1, CRYZ, ISOC2, NUCB2, OSBP, ANP32A, ESYT1, CCT8, UBE2K, MCEE, HSD17B10, EBP, PMPCA, IDH3B, PGM3, CP, ACSM3, HINT1, CHID1, DNM1L, RPS6, SPTBN2, PDLIM1, EDF1, MAT2B, ACOX1, PCK2, HNRNPUL2, C9, TJP1, TKT, XPO1, HSD17B2, IER3IP1, GALM, HNMT, CS, FAM114A1, MARS2, SERPINA1, NAPA, SKP1, MIA3, NENF, ARPC5, AK1, IMPDH2, HUWE1, ACAD11, RPL22, CYP2E1, ALDH4A1, ACAT1, RPN1, MACF1, GBE1, PFDN5, CTSS, GGT5, EIF3L, KCTD21, COA6, SLC25A3, FARSA, EPS8L2, GMPPB, FDX1, COX4I1, CYCS, VAPB, ALDH16A1, ATIC, FBLN1, FTCD, NT5E, BID, RTCA, HSPA4, VCL, SCARB1, IQSEC1, APOA2, LPGAT1, ADHFE1, PMVK, COQ5, PSMD7, DPYD, QPRT, PALM3, TTR, NIT2, GAA, DDAH1, GSTK1, SCYL1, VDAC1, ABCA6, SORD, ACIN1, UROC1, SNX9, COMMD9, RAB14, TWF1, ABCC3, KGD4, COL18A1, ANXA9, GGCX, ACAD8, C1S, LSS, FASTKD4, PRDX6, SEC63, ABCD3, FDPS, SLC25A4, ARHGDIB, REEP6, HGD, ALDH3A2, FDXR, PEX14, HYI, ESD, CRKL, FMO3, GPX4, GGCT, SEC14L4, RACK1, CYP2C9, ETHE1, UBQLN1, MPRIP, UCHL5, PTGR1, GLDC, SSR4, SQOR, SORBS3, SNTB1, DSG2, ARHGAP35, SNRPD1, SLC22A7, PSMD11, ACSL5, PHYKPL, TRIM25, CAB39, PALM2AKAP2, CNDP2, CRK, AGXT2, MVP, GNPNAT1, CGN, RPSA, PCBP1, SLC25A5, ZBTB20, HEXB, PC, COL6A3, ABHD14B, ATP5F1D, ST3GAL6, AP2A2, ANXA7, MAP4, EPHX2, CRYL1, AADAT, APOOL, GNAO1, USP7, ECHDC2, NARS1, PSMC6, FMO4, CA14, RAPH1, METAP2, EEA1, GALK1, PON3, HACL2, ASGR1, MPC2, MSN, DTYMK, TNS3, EEF1B2, GOT1, NDUFS6, FKBP4, CLCC1, RPL10, EIF4A2, PSAT1, EML4, TBCA, UBE4A, YWHAG, DDX42, MVK, PYGL, SORBS1, RPL3, OCIAD1, ASPH, MCCC1, CISD1, NNMT, PDIA6, PRCP, KLC4, SUGCT, COX6A1, EPRS1, NANS, ACOT9, PKN2, PGLYRP2, LIPA, CES1, MT-CO3, MTAP, COPB1, IMMT, ALDH6A1, CBR4, ERLIN2, ARFGAP2, DAG1, DECR1, PSMC2, EIF5A, PTGR3, CIRBP, MTHFD1, ZC3HAV1, GOT2, DNAJC11, CRAT, LTA4H, ZNF326, RPL7, MYH10, TNXB, SAR1A, POLDIP2, GCHFR, AIMP2, DUSP23, PAH, STOM, SNX1, APEX1, TRA2B, SARS2, PSMD10, IYD, SH3BGRL2, SDHB, CTSC, ACO2, EEF1A1, ABCC6, ITIH4, NIF3L1, SLC25A1, MRC1, ATP6V1B2, NSFL1C, FAHD2A, ERLIN1, DDX3X, HDHD3, BOLA2, MRPS27, U2AF1, GCK, PHB2, RPLP1, PDLIM5, HPRT1, LAP3, HERC4, TWF2, NLN, SAMHD1, GAMT, RPS17, RDH11, ABCF3, RETSAT, ATP5PB, LAD1, A1BG, GNAI1, PSMD4, DDOST, IARS2, PCYOX1, ATXN2, TNPO1, ATP5PF, AARS1, CCT3, NPLOC4, PBDC1, IGFALS, MTTP, CYP2C8, LYRM7, SLC31A1, ANXA1, PLEC, RPL32, ANXA4, STAT3, RPLP2, CYP4A11, SDF4, NCALD, TPD52, PRODH2, GLUD1, ACTR2, NDRG2, TSN, TMX1, CDK9, KRAS, ARHGAP17, RPS8, EFTUD2, TFG, DDB1, NOP56, UBAP2L, ALDH1A1, VAT1, CIAO1, HNRNPAB, DBT, CUL4B, TCOF1, RMDN3, PGM1, GCDH, IGBP1, EIF3J, EZR, CLIC4, SUMF2, ATL3, PSMD14, SLC16A1, NDUFB1, PPM1A, VARS1, ENO3, CAT, TXNDC5, OXSM, AGMAT, ENTPD5, LCP1, ATOX1, RMDN2, MFAP4, PPIA, KHK, TYMP, GLRX5, NNT, ADI1, AK2, SPAG9, LACTB2, PPP2R1A, CCDC50, SLTM, GGA1, BIN1, NDRG1, CLU, CLIC2, PECR, SACK1H, IQGAP2, POR, SERBP1, DCTN4, DDC, C4A, NUP214, DKC1, TPR, ISOC1, MRPL49, UGT1A6, RPL18A, SAFB2, SERPINA7, EPB41L2, CFH, VCP, PDIA5, AGK, EIF3D, SRP72, NUTF2, NUMA1, MCTS1, UGGT1, NOLC1, GATD3, PREP, GLYATL1, LARP4, SHMT1, PAWR, CACYBP, TNS2, PGAM5, MARCKS, PCTP, PRKDC, MIX23, ATAD1, CA1, HSPA5, OTC, AKR1B10, MPDZ, DLAT, ECHDC1, SYNE1, F9, ALB, PRDX3, FLNB, VPS25, CUL1, GSTO1, EIF4E, MRI1, NHLRC2, FAH, HMGCS2, ABHD3, PAIP1, ABCA8, ITPRID2, AFG3L2, GMPS, CAPZA2, TARS1, CALD1, TOR1AIP2, SELENOO, NCLN, ARL6IP1, ACSF3, RPL27A, ADK, HMGB3, SACM1L, COASY, CYP2A6, TGOLN2, NUDCD2, ATG3, MGST1, VASP, XRCC5, ARFIP1, MTX1, IDH2, HSP90B1, CAP1, DPYSL2, SDSL, YWHAZ, MCCC2, DMGDH, LANCL2, HBA1, HSPG2, CNPY2, EXOC3L4, SIRT5, NDUFB10, DIAPH1, AGFG2, PPP2CB, BCAS2, HDLBP, SRSF1, BCKDHA, PRKAG1, GBA3, HPD, SEC31A, PIPOX, MESD, NAMPT, FGGY, LRG1, ATAD3A, MSRB2, SCARB2, HAO2, DNAJA2, TGFBI, ACADVL, RPLP0, LACTB, SERPINC1, PPP6C, TOLLIP, NAT10, SPATS2L, LUM, DDI2, GNAI3, VTI1B, MYLK, FIS1, PHGDH, DCTN2, EIF3F, APOC1, API5, RPL12, YIPF5, BCL2L13, SEPSECS, MIPEP, DNM2, RBM3, MGLL, HSD17B6, HNRNPUL1, SKIC2, CORO1C, SEC62, HAL, SERPINA3, ENPP1, OXLD1, UQCR11, SNX2, CLEC3B, CPSF1, PSMC4, PLEK, DNAJA1, C1R, RBBP7, BPNT1, CD81, HSPA9, TACO1, PRPSAP2, PON1, MPI, HNRNPD, TNS1, SRI, NDUFS1, SRA1, ALDH8A1, RPL31, CBR1, GLOD4, DBI, CGNL1, SPTBN1, ITPA, PGM2, MT-CO2, GSS, TPM3, BLVRB, COL14A1, LPP, AFMID, GNA11, EPB41, PSMD12, PHLDB2, YWHAB, HSPA8, PSME1, CRYM, PPIF, DYNC1H1, CXADR, TST, AZGP1, DDX17, PDIA3, LYPLAL1, NDUFS3, GAPDH, RPL4, STRAP, TECR, TUBA4A, COQ9, PPP1CB, AHCY, OXSR1, PSMC5, WDR1, CYP1A2, PIK3AP1, ARG1, PSMD1, PDHB, KIAA1217, UGT1A4, LRRC47, ACADSB, NPL, GMDS, PSMA1, CCT7, LDHD, RING1, NIPSNAP1, VBP1, MEMO1, PMPCB, CCT6A, SLC25A18, GLYCTK, AMT, VSNL1, RPE, NAP1L1, USP47, GNG12, HSP90AB1, DNPEP, APOC3, COX6B1, UGT1A3, SEC23IP, SULT2A1, CORO1B, PARP1, SDHA, DDX1, DECR2, MOCS3, LRRFIP2, SYAP1, FTL, GC, FUBP3, CENPV, MYO18A, RPS3A, PTRHD1, HSD17B12, GSTM2, UFSP2, GLRX, NUFIP2, DHRS1, ACTR3, QDPR, CES2, TGM2, CLINT1, UQCRC1, SSBP1, HNRNPA2B1, FKBP2, GNB2, TIMM50, UGT2B7, CLIC1, PEPD, RNPEP, CNN3, AKR1C4, MAGI1, SHTN1, DNAJA3, FCGRT, EPHX1, ACAT2, CYB5A, SOWAHC, PAPSS2, NDUFA10, HSP90AA1, GPHN, HOGA1, FBP1, NMRAL1, HMGCS1, U2AF2, SDS, SEC24B, RPL37A, IPO7, KHSRP, PHYHD1, VKORC1, DHODH, CAND1, PSMF1, VIM, FUBP1, SNRPC, APOE, LGMN, CYP2B6, TUBB8, ADD1, TSTD1, IPO9, DDT, MMAB, ACTN1, GSTA2, ALAD, MRPL40, FASN, PFKFB1, FLOT1, SLC27A2, HAAO, CFL2, UQCRH, SLC6A12, HNRNPR, PNPT1, PRKCSH, ACAD9, ADH5, A2M, KHDRBS1, B2M, SNRPE, C5, AGL, GPX2, HNRNPU, TLN1, PAICS, TPT1, GON7, PPM1F, SCRIB, EEF1D, SPR, RAD23A, PACSIN3, ERG28, ALG13, CBX3, TUBB, DLD, LRP1, FAF2, SEC14L2, SLC25A10, GALT, PCYT2, CFHR2, CALR, USP14, RPL9, ASPDH, PFAS, SUGT1, MTSS1, GOLGA5, PPFIBP2, RPS7, NDUFA6, DHTKD1, CDC37, HRG, PCDH1, GALNS, SLC25A15, DCTN1, TOMM70, UGDH, HCLS1, THYN1, BKGD, PPIB, CLMN, RBP4, FCSK, RBBP4, SF3A3, MYO1C, MRPS31, NDUFV1, SUMO4, CYP2C19, TIMM8A, NUDT9, PKP4, LBR, PCCA, RNH1, PTPN11, MARCKSL1, PBLD, CPOX, SUCLG1, RAP1B, SIRT3, CHDH, PSMA5, CNOT12, YWHAQ, LPA, GLRX3, ECI2, MSRA, PTMA, RAB5C, EIF2S1, UQCRB, FKBP8, HAO1, CYP4F3, FECH, TMED5, ORM2, PON2, MPST, DSP, SART1, ASPG, RPS29, CYP4F12, DAB2, COMT, PRKACB, HP1BP3, GPI, SRSF9, ASPA, HACD3, IVD, KARS1, DAXX, MATR3, SLK, ARL6IP5, RAB3GAP2, PTMS, CYB5R1, ROMO1, LHPP, PGK1, STIM1, SFXN1, DLG1, PSMD9, KRT10, ACTR1A, HSPD1, COBLL1, DCAF11, ALDOC, MRPL54, TIA1, SLCO2B1, TTPA, PEBP1, RIDA, DPY30, ALDH7A1, NAGK, HNRNPF, HSD11B1, ANXA5, VIL1, VAC14, HBA2, PRPSAP1, GNB1, MYH11, ATP5F1A, STAU1, HSD17B4, PRDX2, DMD, HSPA14, PSMD3, ADSS1, AK4, UBE2N, RPS5, TOM1, SEPHS2, HSD17B8, PRPS1, MAVS, P4HB, SARDH, HDGF, GATM, UBA6, GCLC, RPS18, CYP20A1, ACSF2, VDAC2, PLS3, ENOPH1, ELOB, UPB1, FLII, PRDX5, APMAP, GUSB, ATP6V1A, RPS3, GIMAP4, AHSA1, FHL1, PEX19, AKAP12, GDI2, PSMB10, NDUFB9, NFKB1, CSDE1, CTNNA1, TOR1AIP1, CARS2, CAMK2D, TPP2, AP2B1, MOGS, NOP2, FDX2, TFR2, LIMD1, CYP27A1, HNRNPA3, ARFIP2, BCO2, OGDH, CYP4F2, PSMA6, RPS2, L2HGDH, BANF1, CTSZ, LMO7, SAA1, RPL6, CLEC4M, DDAH2, TPM4, RAD23B, UGT2B4, ARHGEF10L, MTREX, PLXNB2, COX17, NHERF2, C4BPA, HDAC6, IFIT3, BDH1, AGPS, GPT2, HYOU1, CNN1, HNRNPH3, GRHPR, RPRD1B, GLO1, GSTZ1, MAOA, GNE, COX5A, TUFM, DCXR, SERPINF2, DDRGK1, RPL7A, ACACB, NID1, TPP1, GLYAT, SND1, OGDHL, TJP2, MBL2, SEC24C, RDH10, HEBP2, BHMT, ABAT, SYTL4, UGT2B10, PSMA3, ACADS, TBL2, NUCB1, MMAA, RABL3, CDC42, PHYH, PANK4, TXLNA, DCPH1, FXN, RBM39, ADH1C, ACY1, ABHD10, MTX2, AMBP, CAPZA1, RAP1GDS1, WDR77, ANKFY1, HNRNPM, UAP1, CCT5, PCBD1, EIF4A3, SF3B3, OAT, KRT9, EHHADH, TRIM28, GLS2, KPNB1, MINDY1, LONP1, UPF1, STAM2, COQ8A, SUOX, SKIC8, C3, EHD3, FN3KRP, ANXA6, LMNA, ATP6V1C1, ANK3, C4B, IPO5, NDUFAF2, BHMT2, AHNAK, EMILIN1, ABI1, SULT1A1, BCCIP, PRXL2A, CSE1L, CROT, UFL1, PCCB, SF3A1, APOA1, COPS4, ABHD11, VWA8, ACOT13, PPA2, SF3B5, RPN2, COQ7, TBCB, AKR1C1, HNRNPK, HIBCH, CTTN, PHKB, PRSS1, BCKDK, RAB2A, NPM1, C6, SLC39A14, INF2, DAZAP1, USP15, TDO2, APOD, COPS5, OGN, CRADD, RDH16, TALDO1, THRAP3, ALDH1L1, ABCE1, DPYS, AMACR, LZIC, TRAP1, CAPZB, ARF5, MYH9, ACO1, ETFB, FERMT2, PKLR, ELOC, TSC22D1

Column: 41586_2023_6003_MOESM14_ESM.xlsx-HBV_v_Normal-Module; 41586_2023_6003_MOESM14_ESM.xlsx-AAV2_v_Normal-Module; 41586_2023_6003_MOESM14_ESM.xlsx-AAV2_v_HBV-Module; 41586_2023_6003_MOESM13_ESM.xlsx-TST_derived_modules-Cytokine_regulator
Caption: depths for four HHV-6B genomes recovered from explanted livers were low (×5–10) (Supplementary Table **12**)  Summary statistics for multiple comparisons of cytokine transcriptional modules. Two-tailed unpaired t-tests with Holm Sidak multiple testing correction for adjusted p values were performed
Genes (57): IL33, TNFSF13B, IFNG, IFNA14, PF4, TSLP, IFNA2, THPO, IL5, MIF, IFNK, CSF2, IL3, IL17A, TNF, IFNW1, IL7, IL12B, TNFSF14, PRL, IL36G, AIMP1, IFNE, LTA, TNFSF15, EDN1, IFNA17, IFNL1, IL27, IL13, TNFSF12, CCL2, IFNA1, C5, FLT3LG, CCL3, IL15, IFNB1, CD40LG, CSF1, TNFSF11, IL2, IFNL4, IFNA10, IL1A, IL17F, IL6, IFNL3, IFNA4, IL36B, IL4, IL12A, IL36A, EBI3, IL21, IL18, IL1B
